Paper: PMC12670099
Source: Rummagene, which extracts columns of genes from supplementary tables. Genes are given as human symbols even where the study used another organism, and not in the table's order.

Column: main.nxml-Table_2-Gene
Genes (28): FANCL, BRCA1, RAD51B, CHEK2, MTOR, CDK12, HRAS, RAD51C, ZRSR2, BARD1, BRIP1, ATM, PTCH1, KRAS, EZH2, PIK3CA, PALB2, ARID1A, RAD51D, EGFR, TSC2, NF1, BRCA2, PDGFRA, TSC1, ERCC2, ERBB2, FGFR2

Column: mmc13.docx-0-Gene
Genes (5): KDR, KIT, CHEK2, BRCA2, RBM10
